Paper: PMC4405539
Source: Rummagene, which extracts columns of genes from supplementary tables. Genes are given as human symbols even where the study used another organism, and not in the table's order.

Column: pone.0124523.s023.xls-Table_S14-Unnamed_7
Caption: two different platforms. These correspond to the 170 gene probes in the microarray study (**S14 Table**)  171 Microarray gene probes representing 146 unique genes selected as differentially expressed between SL and Control which are found by both Microarray and RNA-Seq analyses (see S15 Table).(XLS)  Click here for additional data file
Genes (128): TTPAL, AZIN1, GPR88, PTP4A1, DDIT3, GPR158, SLC1A4, MTHFD2, KCNA6, GLA, MAP1B, OXR1, INSIG1, RTN4, GOLPH3, CEBPG, DBP, EAF1, PELO, DGAT2, UFM1, EIF4EBP1, TARS1, RAB5IF, AP1S2, HBB, MSN, TEX261, NAB1, YARS1, RBP1, CUL3, DLK1, IGFBP3, CXCL14, SEPTIN4, VCAN, CHPF2, TH, CARS1, VMA21, HSD17B12, TEF, SENP2, RCN3, PRSS23, RHOQ, ZFAND2A, SPRY2, ACAT2, SGTB, WARS1, PCSK1, RNF149, NAMPT, SLC7A1, AARS1, TMEM35A, PROCR, PDYN, TTLL7, CHAC1, MAGEH1, MAGED1, SQLE, TMOD1, CD63, SIGMAR1, ALDH1L2, CKAP4, NARS1, CGREF1, EIF1AY, SLC20A1, PABIR2, RNF128, ASNS, MMD, DPYS, PCK2, HSPA9, TMEM163, RELL2, TMEM41B, NACAD, GPRC5B, PCDH8, METRNL, CYB561D2, DOK5, TSLIG3A, TSPAN5, SLC7A3, YKT6, ACSL4, FADS3, EPRS1, CREB3L1, NEFH, SLC45A1, PDCD6, FABP3, THY1, TUBB6, S100A10, ECEL1, ATF5, SHMT2, ACSL5, EPS15, IGF2, IARS1, ARHGDIB, FNDC3A, ATF4, CINP, CALCOCO1, VGF, FABP7, ASAH1, CDR2, ZNRD2, SLC41A2, NRSN1, GNG5, FGF9, PSPH, OPN3

Column: pone.0124523.s026.xls-Table_S17-Unnamed_7
Caption: the microarray data (see S16 Table). In addition, there are 1139 expressed gene probes (**S17 Table**)  The 1163 unique genes selected as differentially expressed between SL and Control found by microarray and not by RNA-seq analysis.(XLS)  Click here for additional data file
Genes (783): PLP1, POMP, SEPTIN8, PTPN13, LHFPL6, OLFML1, TAGLN, COL4A5, DNAJB6, PARM1, NME2, BTF3L4, GRB2, TOMM70, ARFRP1, EMG1, GGA2, CFB, NR2F2, CTSF, CREM, PLEKHG3, BMP6, AGTPBP1, CH25H, TJP1, TFRC, B3GALNT1, CDH13, IL34, CEND1, CTPS2, PICALM, CEBPB, DCUN1D5, RTN2, CFH, PLPBP, KANK1, C2, PRKAR1A, PAQR8, SYNE2, SLC39A7, EVA1B, SREBF1, EIF4A1, NUDT4, COPS9, IER3, MRPL17, ERMN, MIS12, LAMA2, PLD3, RAB3A, DLG1, PPP1R1A, SOD2, EIF5, TRAPPC1, SMIM29, ARPC2, RAB9B, ATP6V0B, POMGNT2, CCDC6, DNAJB9, NUDC, CADM1, AIMP1, SEC11C, NDUFB7, AHNAK, CAMK1G, GJB2, PRDX5, SLC22A8, STARD3NL, PSMG2, VIM, PIN1, TSR1, AP1S1, KCNK2, MAP1LC3B, TCEAL5, SNED1, TRAPPC14, NDUFA5, NUTF2, SMIM14, TCF7L2, HRAS, RNF4, GNPTG, COL5A2, SSR1, ATP6V1F, BMP4, VAT1, ADPRM, CAVIN2, CCNH, CAND1, PRPH, SEC61A2, DDX25, CTSV, BLOC1S2, SUMO3, EMD, PPP6C, DCTN3, CTDSP1, SLC22A6, YIF1A, SELENOK, RPP30, FGL2, GHITM, UQCRC2, PSMD4, NIFK, BET1, TPD52L1, TIMM10, OMD, P4HB, CHCHD6, ARVCF, CNTN4, SH3BGRL3, ZDHHC13, POLR2G, FGFR2, GLRX, DDX39A, COL6A1, TMEM60, CPNE7, SGK1, PBDC1, TMEM160, HSP90AA1, PMVK, PACC1, SMS, MAPK8IP1, EIF4B, SAR1A, GLS, RBM4B, ARHGAP17, NME1, TTC9C, FDPS, MGST3, SERGEF, ARHGDIG, APOO, S100A4, DES, ERRFI1, REEP1, RGS7, PDIA3, YAF2, PIGK, ITM2B, HSP90AB1, BRIX1, ETF1, PAK3, NRCAM, CD55, RAB9A, TMBIM4, THUMPD3, RALA, SLC7A11, NPTXR, SORBS2, SLC13A4, RHOJ, CTSK, PEG3, S100A6, NCOA7, SERPINF1, IQGAP1, GOLIM4, PSMD6, HTRA3, PSMB2, BSG, LTBP3, PDLIM7, OLFML2A, ATRAID, PEA15, BMERB1, FKBP4, FH, PSMC3, RPP25L, TANGO2, MRPL1, RASD1, CRABP2, CANX, RAB3D, PDIA4, EIF4E, PCOLCE2, MRPL32, ST6GAL1, GET3, TIMM17A, TDRP, SRM, PIGX, SLFN5, FRMD6, PDZRN3, MRPL47, COL8A2, PHYH, CBR1, RBM8A, PLAC8, SLC6A15, FN1, THOC7, ELOVL6, REEP5, CEMIP, MRPS7, MAL2, CMAS, ABHD12, SLC13A3, NDUFB6, DDA1, MRPS14, C1S, HINT1, CHPF, CCNI, CA4, ARMC6, F2R, RAMAC, MYL9, ATCAY, FDX2, SYNJ2BP, NUS1, CRIM1, PLIN2, ANO6, AMOTL2, KLF2, SNU13, GABARAPL1, ORC4, KLHDC8B, MKLN1, AMFR, COL1A1, AKT1S1, MOBP, PDGFRA, SMIM7, LAMB2, NID2, QPCT, ISG15, LCAT, LOX, CCL19, FLNA, PFDN2, APOD, AP4S1, MYOF, ITPRID2, PDZD11, SYNPO2, MRPL49, CLIC4, SLC6A13, TRAPPC2L, TMEM208, NIPSNAP3B, NDEL1, CNPY2, PSMA5, GPR37, SLC25A14, FYRD1, MAPRE1, GSTO1, NOPCHAP1, UBA6, PCNP, SKIC8, GGACT, CYP1B1, PCDH7, PRKAR2B, ATP1B2, COL18A1, LGALS1, ITGB1BP1, UBA5, IPO5, CCK, TXNIP, CRISPLD2, APPL2, TMX1, ATP1A1, CYSTM1, NAPB, SDF2L1, BTBD3, GNG3, NACC2, BZW2, SRXN1, MT1H, YWHAB, ENPEP, PARVA, CFAP36, TGOLN2, SCN3B, TSHZ1, G3BP2, PLBD2, NTM, OLFM3, CHP1, GAS7, HEBP2, WWC2, REEP3, AIMP2, SLC35G2, PPHLN1, OPCML, ARMCX2, PMP22, SLC22A5, CP, SCOC, VCL, ATP6AP2, RAB11A, SH3BP5, MPI, EMC6, HSPB8, GNB4, KIFAP3, ACOT7, RAPGEF5, LOXL1, COL1A2, PCMTD1, PSMA6, S100A11, DDOST, SQSTM1, RTN4RL1, DNM1L, USP29, RARS1, UBE2A, IQSEC3, PSMB3, UBXN4, TTC1, MALSU1, USP46, NAXE, LUM, LY6E, C6orf89, SLC25A46, SMYD2, TMED3, ITPR1, NR3C1, LYRM2, SNX10, TUBB2B, PHACTR1, SFT2D2, PGAM5, PCOLCE, TRAPPC4, FUCA2, NPDC1, PAFAH1B1, FMOD, CCND2, SSR2, TIMM9, MYDGF, PFDN6, COMTD1, DDR2, CNP, CCS, GCLM, THBD, KCNN3, SLC25A20, SLCO1C1, MRPL57, PKD2, COLEC12, GNG12, TMED4, LSM7, DYNLL2, TMEM223, TUBB3, SCRN1, ATP6AP1, SLC47A1, COPE, HSPA5, MGP, SELENOM, PTRHD1, SELENBP1, KIF5C, FKBP1A, GNG11, POP7, PRMT1, GLTP, DNAJA1, CCNC, PLN, ARG1, MLX, TRAK2, JCAD, SSPN, KIAA0408, EEF1E1, CAV2, TXNL1, TMEM164, NDUFC1, PLPP5, KCND3, BCAM, FKBP11, RAD23B, TIMP3, VEGFA, JUN, SLC41A1, COL6A3, CALB2, TUBB4B, AUH, MTFR1, SYT5, ZC3H15, BNIP3, RELA, DHRS7B, CHID1, NFIA, BMP7, ABI3BP, ATP5MC1, KANK2, EMP3, GJB6, MYL12A, MADD, ADD3, ARL2BP, YBX3, FAM107A, PRKAG2, RTCB, FMNL2, RWDD4, STMN2, ATP1A2, TAF10, SNURF, PCBD1, PPFIBP1, LGALS3, CIT, PSMG3, TOMM20, NAA20, MICAL3, ENPP2, MRPL50, GRPEL1, PLEKHB2, TPPP3, SYT4, CAPRIN1, P4HTM, HCFC1R1, TF, REX1BD, MPZL2, HCN3, ATP6V1B2, UBE2S, FKBP2, ARPC3, CRH, PAM16, NOP56, IGFBP2, PSMD8, PNPT1, LTBP1, DYNLT3, TEK, SARAF, NFIX, TMEM179, CPTP, MMADHC, PAM, EIF5A, ATP1B1, SPATS2L, SSR4, PTRH2, TPPP, RABAC1, VAMP4, TTYH2, PSMC6, C1orf21, IGFBP5, ANXA1, NNT, UBQLN1, ODC1, C1R, ATP6V1C1, ERH, FA2H, OSTC, LATS2, RMC1, PSMB6, GAA, COX14, VTN, NICOL1, EIF5A2, GNL3, SNAP91, LAMB1, SELENOT, RHPN1, RGCC, CDH11, TAGLN3, CD93, GABARAP, JPT1, CDH22, ERP29, DNAJC3, PFN1, KIF2A, ZDHHC2, PCYT2, EVI2A, FXR2, IGF1, ACP1, BCAS1, KIF1C, SERPINB6, OGN, NAGK, UXS1, RNLS, TMEM178A, CITED2, TUBA1C, MRPS26, EPHX1, KAT6A, ATP6V0E2, CPEB1, PCP4, TIMM13, PLLP, BSCL2, DDAH1, TPM2, TWSG1, KCNIP4, SEC61B, LEPROT, SPRYD7, CTNNA1, RUNDC3A, CACNA2D1, PSMA3, SLC7A5, TSPAN2, PTPRN, IKBIP, METTL22, VWF, CLMP, VSNL1, TXNDC15, ALDH1A2, MTPN, FOS, SHROOM2, KLC1, SEC13, CXCL16, DAD1, SEPTIN6, PLAA, COX19, CCN2, CRYAB, CRIP1, TALDO1, PPM1A, PAFAH1B2, TMEM14A, KCND2, CSF1R, RUFY3, EFNB3, FBLN1, PKIA, SWI5, MAP6, COPG2, CDK5, PTPRR, MRPL42, PAFAH1B3, NDUFV3, LDHA, AEBP1, SLC35B1, ATP5F1D, TM6SF1, OPALIN, STK16, MTERF4, YWHAZ, GRM3, NOP10, AXL, PSMD7, TRAPPC6B, GORASP2, ACOT9, DCN, MACO1, BCAT1, AOC3, GPR68, CD320, LEPROTL1, KNDC1, EMP1, ARSB, CLDN11, GGT7, YME1L1, COPS5, ACSL1, PLEKHB1, UCHL3, IP6K2, BUD31, RAN, MUSTN1, HDLBP, ELAVL2, CDKN1C, NET1, ATP6V1H, TM2D3, SERINC5, PTN, PREB, SSU72, TSC22D1, FKBP9, ZFR, SEMA3G, COL3A1, EFEMP1, SLC6A20, ASNSD1, LPAR1, BGN, DHRS3, PCDHA4, BAG1, PSMD3, UBE2D2, TENT5A, VDAC1, MBOAT7, MESD, STMN3, PSMA7, C17orf58, WIPF1, RGS17, MRPL22, TUBA4A, MRPL41, RTN3, SLC17A6, PSMA2, BHLHE41, DAB2, PLTP, GOT1, FAM174A, AASDHPPT, RAB5A, ZFP36L1, SLC7A14, MAP2K4, SUCLA2, TMED9, ATP5IF1, RARRES2, NUPR1, PPA1, XBP1, EXTL2, WLS, GLRX3, OAZ2, PPP1R14B, TAF9, TBC1D15, UBL4A, ALCAM, AIFM3, PRPF19, GAPDH, CD99L2, ARL6IP5, TMEM184C, CYBA, SCG2, UCHL1, SERPING1, CREB3, KANSL2, ENSA, PPP1R14A, DNAJC15, RGS5, ASPA, CD74

Column: pone.0124523.s024.xls-Table_S15-Unnamed_11
Caption: the 170 gene probes in the microarray study (S14 Table) and are listed in **S15 Table**  Genomic locations for the 146 unique genes selected as differentially expressed between SL and Control which are found by both RNA-Seq and Microarray.(XLS)  Click here for additional data file
Genes (129): SLC7A1, ASNS, TEF, VGF, SQLE, CUL3, HBB, AZIN1, PABIR2, MAGEH1, DDIT3, CREB3L1, CXCL14, PDYN, TH, SLC20A1, ATF4, ASAH1, NAMPT, DBP, ALDH1L2, AARS1, WARS1, NARS1, IARS1, ZFAND2A, TMOD1, NR1D2, PDCD6, SENP2, MSN, HSPA9, EAF1, MAGED1, VCAN, EPRS1, GLA, OPN3, HSD17B12, MTHFD2, IGF2, KCNA6, CDR2, DGAT2, ACAT2, SLC7A3, AP1S2, DPYS, PELO, PRSS23, ZNRD2, MAP1B, TARS1, CD63, CKAP4, RELL2, GPRC5B, PTP4A1, FGF9, SPRY2, CHPF2, SHMT2, FABP3, PCK2, ECEL1, RNF128, UFM1, GNG5, RAB5IF, DLK1, CARS1, VMA21, SIGMAR1, IGFBP3, SLC1A4, PSPH, GPR158, RTN4, TMEM35A, EPS15, CINP, TMEM163, PCSK1, TSPAN5, SLC45A1, CYB561D2, NACAD, RNF149, FABP7, TSLIG3A, DOK5, RBP1, PCDH8, GOLPH3, TTLL7, MMD, EIF4EBP1, INSIG1, SLC41A2, THY1, ACSL4, TEX261, NRSN1, RCN3, NEFH, YARS1, SGTB, METRNL, PROCR, FADS3, TUBB6, CGREF1, ACSL5, ATF5, S100A10, NAB1, RHOQ, TMEM41B, GPR88, CALCOCO1, TTPAL, EIF1AY, CEBPG, SEPTIN4, ARHGDIB, YKT6, CHAC1, OXR1, FNDC3A

Column: pone.0124523.s022.xls-Table_S13-Unnamed_7
Caption: Table, and the microarray data used is from the 1,309 identified gene probes in **S13 Table**  1,309 Microarray gene probes selected as differentially expressed between SL and Control.(XLS)  Click here for additional data file
Genes (911): NAMPT, PCP4, DYNLT3, CCND2, GOLIM4, PCDH8, PAM, VAT1, MRPL1, GNG3, KIAA0408, MRPL57, VGF, DNAJB6, P4HTM, ERRFI1, PPM1A, KIF5C, PDZD11, NICOL1, SUMO3, DES, F2R, FGFR2, RAMAC, PRDX5, OMD, DNM1L, GPR68, MRPL22, OLFML2A, SENP2, ASNS, SIGMAR1, KIF1C, CAPRIN1, SPRYD7, ST6GAL1, MTFR1, CAND1, SYT5, ZDHHC13, AP1S1, PIGX, CLMP, GABARAPL1, FN1, CNTN4, CMAS, TIMP3, PCOLCE2, DNAJB9, KNDC1, BAG1, TRAPPC4, NDEL1, HSP90AB1, ERP29, SLC17A6, ARL2BP, CRIM1, JUN, LGALS1, TMED4, GNG11, PREB, CDR2, SYNJ2BP, PRKAG2, GAS7, MYOF, SEC13, SEPTIN4, NDUFC1, SELENBP1, SMIM7, UBL4A, RELL2, UCHL1, ABI3BP, CD320, C1S, PDIA3, COPS5, LDHA, C6orf89, AARS1, TMEM41B, COPG2, ARPC2, FMNL2, WARS1, ASAH1, PROCR, ARHGDIG, PDCD6, PHACTR1, EMD, CFB, ATP5IF1, TOMM20, SLC6A15, COL1A2, SLC6A20, NAB1, NME1, MAL2, SSPN, SYNE2, PACC1, NME2, MGST3, NIPSNAP3B, TEF, SELENOT, FA2H, CCNH, RAPGEF5, SERINC5, ALCAM, RNF149, MRPL42, COL5A2, YARS1, NTM, CLIC4, THOC7, GJB2, NRSN1, SLC41A1, ITGB1BP1, YBX3, PCYT2, GLRX3, OSTC, DCUN1D5, SLC25A14, AXL, AKT1S1, VIM, ERH, ARPC3, ECEL1, PSMA6, ITPR1, TTC1, FLNA, MALSU1, SLC7A3, PMP22, MRPS7, IGF2, KCND3, AGTPBP1, UBE2D2, GLS, ATF4, SMIM29, SLC47A1, TSHZ1, ATP6V1B2, NR3C1, P4HB, ZFAND2A, TUBA1C, NUDT4, PIGK, GPR88, GLA, BMP7, PTN, GNL3, GOT1, TMEM164, PLEKHB2, SOD2, CCL19, PSMG3, APOD, NUTF2, FNDC3A, SQSTM1, ZDHHC2, LHFPL6, ADPRM, TAGLN, TARS1, ZFR, KANSL2, IQGAP1, ANXA1, MAP6, CRISPLD2, ACOT9, CARS1, TAF10, GNG5, ATP6V1F, GET3, RHPN1, TXNIP, NACC2, BHLHE41, RNF4, CNPY2, CCDC6, TPM2, CTSV, KANK1, PTPRR, PCBD1, SLC35G2, SLC22A8, LY6E, FDPS, TFRC, PSMA5, GABARAP, TRAPPC14, INSIG1, DNAJA1, PBDC1, PLN, CREM, PSMB6, BTBD3, DDX25, HBB, RBM4B, CRABP2, CD99L2, CANX, FKBP11, PAQR8, USP29, PSMD8, MTERF4, GAPDH, VAMP4, NDUFB6, ENPP2, EXTL2, THY1, HSP90AA1, LSM7, TXNDC15, BLOC1S2, DNAJC3, THBD, PFDN6, VCL, PTP4A1, PPA1, OAZ2, KLHDC8B, EPS15, OPN3, ETF1, PSMG2, RBP1, CD93, MRPL32, BZW2, DHRS7B, SLC45A1, SLC1A4, NCOA7, TALDO1, SYT4, CKAP4, FDX2, S100A10, ATP1A2, PLPP5, CCN2, KLF2, NPDC1, SEPTIN6, SHROOM2, USP46, SLC35B1, PPP6C, CD63, FGF9, COLEC12, TRAK2, ATCAY, PLBD2, BUD31, PPFIBP1, EAF1, IL34, MAPRE1, COL4A5, NOPCHAP1, TMBIM4, PCSK1, FOS, PLAC8, DBP, CTDSP1, FUCA2, ATP6V1H, TOMM70, EMG1, CCNI, NUPR1, CXCL14, NAPB, TRAPPC1, TMEM179, ATP6AP1, SMYD2, SREBF1, PSMD7, PRMT1, TMEM178A, OLFM3, TMEM60, RNF128, LOX, PLLP, MUSTN1, C1orf21, BGN, CAMK1G, PDYN, SEC11C, CFAP36, TIMM17A, SLC25A20, GORASP2, COL6A1, FADS3, CHPF2, GAA, MESD, FAM174A, MAP1LC3B, SLC7A5, STARD3NL, AHNAK, TJP1, ATP6AP2, SLFN5, SQLE, SSU72, LGALS3, ACSL1, AASDHPPT, POP7, RBM8A, MTHFD2, EIF4EBP1, PSMA2, SELENOK, DHRS3, RAB9A, RAB5IF, GJB6, COPE, NID2, LAMB2, ACSL5, TMEM208, GGA2, ATP5F1D, DLK1, ARVCF, ODC1, AP1S2, LATS2, PLIN2, PIN1, TRAPPC2L, IGFBP2, GRPEL1, CDH11, PSMA7, KIF2A, PTPN13, ACP1, TENT5A, PLEKHG3, COL6A3, CLDN11, CD74, CPEB1, TMEM223, TUBB2B, PAFAH1B2, GNPTG, RAN, CINP, GPR158, TSR1, ARHGDIB, VSNL1, PDGFRA, RUFY3, EVI2A, BNIP3, CEBPB, GGT7, CALCOCO1, RARS1, PSMD3, PSMB2, SERPING1, B3GALNT1, KCNA6, MAGED1, LOXL1, PPP1R1A, HINT1, EMC6, RTN4, RTCB, OGN, PCMTD1, MICAL3, PLTP, BMP4, IKBIP, TSC22D1, CFH, NFIA, ARFRP1, TEX261, EIF5A2, NFIX, POMP, SLC25A46, TUBB4B, MMADHC, SLC6A13, SLC22A6, HRAS, SLC39A7, RABAC1, NUDC, AIFM3, CRIP1, DDR2, FGL2, EIF5, ELAVL2, TUBB6, TRAPPC6B, RASD1, AMOTL2, EIF1AY, RGS5, PSMA3, C17orf58, SPRY2, SWI5, HEBP2, SNURF, POLR2G, TWSG1, CRH, PICALM, NRCAM, NOP56, SH3BGRL3, GRB2, FBLN1, PGAM5, TMEM163, LEPROT, C1R, TSPAN2, SUCLA2, HSPA9, PFN1, JPT1, NDUFB7, SRXN1, DCN, LEPROTL1, PARVA, UBE2A, SGK1, KCNN3, CTNNA1, ITM2B, CEBPG, HCN3, EFNB3, COL3A1, CITED2, SARAF, SEC61B, CA4, AIMP2, MRPL49, ATP6V1C1, PLP1, ARL6IP5, EIF4E, IGFBP3, PCOLCE, GRM3, ADD3, TAGLN3, RAB3A, MAPK8IP1, S100A6, OPCML, RGCC, ATP1B1, ATP5MC1, DAD1, CEND1, PAK3, GNG12, TMEM184C, MAP1B, NNT, ATP6V0B, PMVK, ATRAID, DPYS, XBP1, SCRN1, ALDH1A2, PPHLN1, GPRC5B, GLTP, YME1L1, LCAT, COL18A1, UBA5, PHYH, AP4S1, KCND2, ATF5, SRM, TTLL7, TUBB3, PRPF19, UFM1, PAFAH1B3, ATP1A1, WLS, SYNPO2, REEP1, RAB5A, ACOT7, RMC1, YWHAZ, MMD, FAM107A, S100A11, CAVIN2, YKT6, IGF1, TBC1D15, MPI, MKLN1, IQSEC3, METTL22, GLRX, PSMB3, ENPEP, ORC4, ZNRD2, CBR1, ACSL4, ATP6V0E2, VDAC1, IARS1, AUH, HSPB8, MLX, CTSK, PDZRN3, PEA15, SERPINB6, SNX10, BSCL2, ARG1, YWHAB, GNB4, ELOVL6, DLG1, NUS1, SLC7A11, MTPN, PCNP, CTPS2, TCEAL5, TM6SF1, RTN3, SLCO1C1, VMA21, CXCL16, GPR37, LTBP1, SPATS2L, CYP1B1, CHCHD6, REX1BD, MOBP, LAMA2, WWC2, NEFH, PELO, NACAD, ALDH1L2, RCN3, MRPS26, EPHX1, ACAT2, ARSB, TH, ARMCX2, EMP3, PCK2, LAMB1, TAF9, FXR2, CDH22, SERPINF1, RGS17, REEP3, ATP1B2, FMOD, PSMD6, COX19, REEP5, AEBP1, GHITM, BRIX1, PNPT1, KAT6A, TTC9C, ASNSD1, STMN2, TIMM10, HSPA5, CREB3, CEMIP, TEK, NR2F2, MRPL47, EFEMP1, NOP10, UBXN4, RALA, PAM16, PKD2, NDUFV3, CAV2, DDOST, TF, TANGO2, TIMM9, RAD23B, MGP, FYRD1, EPRS1, EIF5A, C2, TMOD1, PKIA, DAB2, SCG2, PLEKHB1, POMGNT2, CYBA, RHOJ, ANO6, CCNC, EVA1B, AOC3, SLC41A2, LPAR1, PSMC3, SHMT2, PCDHA4, CIT, PPP1R14B, UBQLN1, S100A4, RTN4RL1, OPALIN, TCF7L2, SLC7A1, PARM1, PPP1R14A, SCN3B, CNP, CGREF1, DGAT2, MAP2K4, ARHGAP17, MT1H, AMFR, RUNDC3A, ZFP36L1, SLC22A5, PTRH2, SLC13A4, FKBP9, HCFC1R1, METRNL, DDA1, NAA20, MPZL2, FKBP4, DDIT3, FABP3, TMEM35A, ITPRID2, CUL3, DDAH1, KCNIP4, MYL12A, DDX39A, BMERB1, HTRA3, PDIA4, SLC13A3, EIF4A1, PLPBP, APOO, NAGK, VCAN, MYL9, RAB3D, NIFK, CHAC1, KCNK2, PTPRN, CD55, OLFML1, MRPL41, CSF1R, G3BP2, CHP1, SH3BP5, COMTD1, SFT2D2, CTSF, SMIM14, MRPL50, IPO5, RWDD4, CHID1, COPS9, TGOLN2, UCHL3, MRPS14, SEMA3G, KIFAP3, ASPA, IGFBP5, THUMPD3, MIS12, VEGFA, ARMC6, SERGEF, ERMN, FKBP1A, SDF2L1, SEC61A2, IP6K2, NPTXR, UBE2S, FRMD6, NAXE, SNAP91, CRYAB, IER3, SNED1, PRKAR1A, TIMM13, BET1, TPPP, ISG15, CDK5, MSN, RGS7, MADD, TDRP, PSMC6, EIF4B, VTN, TTPAL, TXNL1, STK16, FABP7, KANK2, SSR1, SNU13, UQCRC2, GGACT, TMED3, GOLPH3, UXS1, BSG, TMEM14A, DNAJC15, CYSTM1, SMS, BCAT1, WIPF1, CPNE7, BCAM, PDLIM7, DYNLL2, GSTO1, COL1A1, CALB2, PABIR2, SKIC8, PFDN2, YIF1A, COL8A2, PAFAH1B1, CDKN1C, SSR2, SELENOM, HSD17B12, MRPL17, CADM1, CREB3L1, GCLM, EMP1, TM2D3, SORBS2, PEG3, SAR1A, RPP25L, TMED9, CPTP, RARRES2, MACO1, LUM, SCOC, TMEM160, YAF2, NET1, PCDH7, QPCT, RTN2, CCS, DCTN3, CDH13, UBA6, FH, CH25H, DOK5, ABHD12, KLC1, AIMP1, LTBP3, CACNA2D1, SSR4, RAB11A, MYDGF, SGTB, ENSA, CYB561D2, PLD3, CP, EEF1E1, BTF3L4, BCAS1, ZC3H15, RPP30, CCK, SEPTIN8, PRKAR2B, TPD52L1, MAGEH1, APPL2, TPPP3, BMP6, STMN3, SLC20A1, RELA, AZIN1, TUBA4A, CHPF, COX14, LYRM2, TTYH2, JCAD, HDLBP, RAB9B, PSPH, NDUFA5, PTRHD1, RHOQ, PRPH, TSPAN5, NARS1, OXR1, VWF, FKBP2, MBOAT7, TSLIG3A, PSMD4, RNLS, TMX1, SLC7A14, PRSS23, PLAA

Column: pone.0124523.s018.xls-Table_S9-Unnamed_11
Caption: Further statistical analysis of the RNA-Seq data shown in S7 Table is presented in **S9 Table**  552 Genes selected from RNA-seq Results using (corrected P < 0.10, FCM > = 1.5 criteria).(XLS)  Click here for additional data file
Genes (469): SCN9A, EPS15, DLK1, KIFC2, FXYD5, FABP3, XRCC4, TMCC2, LUC7L3, WARS1, SLC5A10, CYB561D2, C1QL2, GRB14, TIA1, CORO1A, HBB, AHI1, MXRA7, MATK, GFAP, ACAT2, FBXO10, NARS1, CNIH2, HTATIP2, ID3, GABRA5, CA2, TAPBP, HECTD4, TMEM216, FAM114A1, PIP4K2A, SLC45A1, ASNS, IFT122, MAGED1, NACAD, ETV5, CCDC30, RAB3B, HDAC11, STX2, SLC38A5, SCTR, CGREF1, MMP19, GDPD2, PWWP2B, SLC17A4, MORN4, CHAC1, PAPSS2, RAB5IF, ZNRD2, DGAT2, RNF128, GLA, ALDH1L2, DCAKD, ASTN2, VMA21, LDB2, CREB3L1, VPS37A, TMEM151A, GOLPH3, TARS1, MZF1, ABHD14B, THY1, PNMA8B, HMOX1, TLE1, RBMX2, SEC61A1, PTEN, CD164, C1orf198, DDAH2, ARHGDIB, SLC25A5, SMIM17, AP3M2, TRPC4, TAFA5, FAM227A, PDZRN4, ANKRD55, PSME1, MTHFD2, CHRD, SHISA6, MFGE8, MMD2, ABCA1, RXFP3, CHPF2, EAF1, NENF, LYSET, MGAT5B, CLGN, CLEC2L, IL3RA, MCCC2, RGMA, TES, PLK3, NEU1, ACADL, LRP10, NXPH1, TMEM91, MKRN2, TEF, RCL1, COPRS, OXR1, PPP1R15A, CSTB, KCNA6, HSD17B12, KHDRBS2, PSAT1, HES6, KCNMB4, MCHR1, SYCE2, ASCC2, NRBP2, NEFH, SYCE1L, RSPH9, APOLD1, ALDH18A1, IARS1, SMYD1, NMB, ALDH6A1, SLC12A2, DEAF1, SHMT2, ME3, PDYN, CYRIA, ACSL4, ANKRD10, GRIA2, PYCR2, OSBP2, RELL2, ADGRB2, GPR158, FADS3, PLPPR3, LETM2, RPL3, ZDHHC9, SYT17, ASAH2, CPLX1, CDR2L, PER3, DYNC2I2, KLF6, GNG5, LRRC3B, YKT6, SUOX, CAMK2G, PLOD2, BBS2, BTG3, HMGB3, SC5D, CINP, TNFRSF12A, STMN4, SLC41A2, HAUS8, CARTPT, ACAD8, S100A10, CKAP4, LIN7B, OPN3, PAXIP1, SLC7A1, TTC9, PRRT2, C1QL4, MOGAT2, AHCY, CDR2, HMGN2, CLDN10, FGF9, PSPH, TRAFD1, NRSN2, GPRC5B, MDK, DBP, SLC7A3, CTXN1, NOG, THSD7B, ZSCAN26, UCK2, CARMIL3, IDI1, ACTR3B, ATF5, DYSF, UCN, ACSL5, HDAC10, SYNPR, PDCD6, BABAM2, PELO, TTC8, DYNLT5, NAB1, SFI1, ERCC1, PNCK, TH, CABP1, VGF, AS3MT, MARCKSL1, EXOSC5, LGI2, SPRED3, RBP1, NAT14, FXYD1, YARS1, EIF4EBP2, RBCK1, VCAN, ZNF414, BCKDHA, NDRG2, HMGCR, MED25, RCN3, NECAB2, AK4, SQLE, GATD1, CCDC126, RTN4, LITAF, AGAP2, HSPA9, PIANP, CIRBP, POLD2, SLC1A2, RGS11, PDE8B, MOK, USP51, SGTB, PLA2G6, GLDN, CARS1, DYNLT2B, EIF4EBP1, TMEM35A, ANKS3, SLC25A23, HPCAL4, NDFIP2, GPR88, UFM1, NAAA, PTP4A1, POLR3GL, DPYSL4, FABP7, NELL1, CNTNAP1, NUDT16L1, SENP2, IGFBP3, NUP93, EIF1AY, STAC, ITIH3, MOSPD1, SLC12A6, ADGRL4, MAP1B, SYNE1, TTLL7, PCK2, CDK10, ZFAND2A, TATDN2, SLC20A1, CTBS, TMEM129, NRSN1, MSN, TMEM114, SLC1A4, SMYD5, HAP1, PROCR, PDK2, NNAT, PFKM, RNF149, PALM, SPINT2, SUSD4, UBE2W, DRC2, DIRAS1, MMD, PSD2, AGT, FTL, TEX261, PKIG, RAP1B, DOK5, SRSF5, CUL3, DAP, FXYD6, SLC7A8, DPYS, TMEM165, TTL, CFAP410, TMEM163, LGI4, ATP2B3, MAZ, IRS2, AZIN1, POT1, OCRL, PYCR1, GCDH, MAGEH1, FAT1, VASP, FAXDC2, CTNNAL1, EPRS1, QSOX1, SLC38A2, PEX10, INSIG1, SLC24A3, RHBDL1, FN3KRP, ELK3, ENTREP1, UBE4A, ORAI3, LIG1, AEN, GARNL3, CXCL14, CHI3L1, TTPAL, ZMYM3, SLC35A2, IGF2, ATF4, LIMS2, AARS1, NAMPT, TM7SF2, SNX7, TGFBI, AP1S2, TMED5, SPRY2, THNSL2, SMOC1, PRSS23, PCSK1, HEYL, CALCOCO1, VPS26A, MACROH2A2, RXFP1, ECEL1, PTP4A2, MTSS2, TTC9B, PIR, DRC1, TMEM65, S100B, POU3F2, CBX7, MATCAP2, TSPAN5, PCSK1N, GPM6A, TSLIG3A, CEBPG, TRPV2, DDIT3, MAN2C1, TMEM167B, AMPH, WDR6, CPLANE1, TMEM41B, KCNK1, METRNL, CFP, CRHR1, CRLF1, FNDC3A, TTC39B, CDKN1B, SLC30A4, ABTB1, ZNF483, EXOSC8, CLIC5, LDLR, TUBB6, OAZ1, ENTPD5, TREX1, CRABP1, CYGB, FBRSL1, APOE, PQBP1, PIGM, SIGMAR1, CD63, ASAH1, PGGT1B, PCDH8, ARRB2, SNX32, CCKBR, PDXP, SESN1, FUZ, LRRC59, IGSF1, NQO1, SEPTIN4, MPP2, SCGN, NR1D2, RHOQ, PABIR2, RAB36, ANXA4, TMOD1, GRIK1, PACRG

Column: pone.0124523.s025.xls-Table_S16-Unnamed_11
Caption: are selectively found in the RNA-Seq data but not in the microarray data (see **S16 Table**)  The 406 unique genes selected as differentially expressed between SL and Control found by RNA-Seq and not by microarray analysis.(XLS)  Click here for additional data file
Genes (340): TAPBP, VASP, MGAT5B, SNX32, SYT17, HES6, NNAT, LIG1, TRPC4, LITAF, DRC1, PACRG, GLDN, UCN, TM7SF2, TGFBI, SUSD4, LRP10, AHCY, ZNF483, TMEM91, EXOSC8, SPINT2, TIA1, CSTB, PLPPR3, KHDRBS2, PLOD2, TAFA5, HECTD4, PPP1R15A, RPL3, PEX10, TMEM151A, LDLR, ZSCAN26, RHBDL1, FAM227A, FTL, SC5D, TTL, CCKBR, UCK2, NXPH1, CCDC30, HPCAL4, SLC35A2, MCHR1, NAT14, GCDH, GPM6A, ABTB1, MXRA7, SUOX, SLC38A2, NOG, FXYD5, NENF, NUDT16L1, NRBP2, ATP2B3, SLC12A6, NECAB2, NUP93, ABHD14B, HMGCR, DYSF, TTC8, HTATIP2, DYNLT2B, DAP, PYCR2, CNIH2, MCCC2, TMED5, BCKDHA, CORO1A, MORN4, MMP19, AP3M2, MMD2, HDAC10, FUZ, ORAI3, ELK3, FBXO10, NEU1, CFP, NDRG2, HMOX1, LRRC59, LETM2, ANKS3, THNSL2, GRB14, AGT, BTG3, GATD1, UBE2W, MAZ, CRHR1, POU3F2, HEYL, MTSS2, NQO1, SMYD1, RBCK1, TATDN2, GFAP, PYCR1, RAP1B, C1QL2, RSPH9, KCNK1, PCSK1N, PIR, MDK, LIMS2, PFKM, SLC25A5, KLF6, PIP4K2A, TMCC2, TMEM216, SLC24A3, SMIM17, TMEM129, CDK10, CNTNAP1, ENTREP1, VPS26A, DDAH2, ZNF414, ETV5, CHI3L1, IL3RA, DRC2, TTC9, KIFC2, GABRA5, SCTR, PLA2G6, CCDC126, S100B, SLC12A2, SYCE1L, LIN7B, SMYD5, CAMK2G, SLC25A23, ME3, MATK, MZF1, ACTR3B, AGAP2, ANXA4, MFGE8, POLR3GL, NELL1, CABP1, CBX7, DIRAS1, MARCKSL1, HDAC11, ERCC1, MED25, BABAM2, IDI1, ANKRD55, FAXDC2, LRRC3B, SMOC1, CRLF1, PDE8B, ACAD8, FBRSL1, TTC39B, ANKRD10, PALM, DCAKD, IGSF1, RXFP1, TRAFD1, CLEC2L, PSME1, MOGAT2, DEAF1, QSOX1, EXOSC5, CYRIA, RXFP3, PGGT1B, ZMYM3, MOK, POLD2, ID3, AS3MT, SRSF5, TMEM114, CD164, LGI4, PTP4A2, SCGN, SFI1, DYNLT5, TMEM65, PQBP1, TREX1, DPYSL4, OSBP2, VPS37A, EIF4EBP2, PIANP, PSAT1, RBMX2, ABCA1, ASCC2, SYCE2, ALDH6A1, MPP2, FXYD1, HMGN2, PAXIP1, ACADL, PLK3, CTNNAL1, CDKN1B, ALDH18A1, STAC, CARTPT, SLC38A5, TNFRSF12A, FN3KRP, STX2, CHRD, COPRS, TMEM165, CIRBP, MAN2C1, AHI1, RAB3B, SLC5A10, XRCC4, PSD2, ADGRB2, CLGN, CFAP410, SHISA6, AEN, GRIK1, UBE4A, SPRED3, MOSPD1, ZDHHC9, LDB2, FXYD6, AMPH, RGMA, FAM114A1, LYSET, MATCAP2, PNMA8B, RCL1, DYNC2I2, NMB, CA2, GRIA2, IFT122, SNX7, PRRT2, CLDN10, HMGB3, RGS11, TLE1, PIGM, ENTPD5, KCNMB4, ARRB2, HAP1, TRPV2, ASAH2, POT1, MKRN2, MACROH2A2, STMN4, C1orf198, SCN9A, CPLANE1, FAT1, CRABP1, LUC7L3, APOE, CTBS, PKIG, PDXP, HAUS8, SLC17A4, CARMIL3, SLC1A2, RAB36, SLC30A4, OAZ1, OCRL, AK4, SEC61A1, PER3, PAPSS2, PWWP2B, THSD7B, SLC7A8, PNCK, C1QL4, CLIC5, ADGRL4, APOLD1, ITIH3, WDR6, NAAA, TES, SESN1, PTEN, TTC9B, IRS2, SYNPR, CDR2L, USP51, CYGB, TMEM167B, PDK2, SYNE1, GARNL3, LGI2, NDFIP2, NRSN2, PDZRN4, ASTN2, GDPD2, CPLX1, CTXN1, BBS2

Column: pone.0124523.s017.xls-Table_S8-Unnamed_11
Caption: in expression as a result of SL. An example of this is shown in **S8 Table**  Statistical Testing Results for 772 specific Transcription and Translation Regulators detected in SON by RNA-seq.(XLS)  Click here for additional data file
Genes (729): ARL2BP, ZNF202, RFX5, TIAL1, POLR3D, NIPBL, TAF6, DDX54, PCGF6, ZNFX1, REXO1, ZEB1, COPS2, ARB2A, NCOR2, OSTF1, THAP7, MTERF2, E2F5, GPANK1, MED21, IRF3, EIF5A, POLR3K, ZNF382, CARM1, ANKRD54, SAP30BP, PBXIP1, ETV5, EEF2, UBP1, ERCC8, TCF3, TAF11, DAXX, PLRG1, ATXN7L3, KDM4A, MEIS3, OLIG1, NOLC1, NFYC, ZNF133, SUPT3H, RPS23, ELOA, NOTCH3, CCNH, HIRA, USF1, FEM1A, DBP, ING4, BCLAF1, PAIP1, PHF12, MRPL32, GTF2E2, RPL7L1, KCTD1, MZF1, ZIC3, MAFK, CNOT8, ELK3, GTF3C5, ZNF639, SUB1, ERG, CCAR1, NOC2L, HMBOX1, LRCH4, NAB1, UBN1, ZNF384, HDAC11, PRDM4, CREBBP, ZXDC, SP3, ANKRA2, ZNF24, HSBP1, DR1, LITAF, TRIM28, ABTB1, YAF2, FUBP3, TLE5, MLX, PTGES2, PAIP2, MRTFA, CCNT2, PCBD1, ANKRD6, CAND1, HDAC3, NEO1, JAZF1, BHLHE40, ZSCAN26, SMARCA4, ZCCHC12, SMARCB1, NOTCH4, TAF1B, MRPL18, SS18, PPRC1, HLTF, MAZ, EEF1G, PA2G4, NFRKB, PATL1, KHDRBS1, ETF1, EIF4ENIF1, MYT1, ID2, EIF3H, ATF5, MED27, EIF1B, EIF3G, ZNF445, ZNF394, EEF1E1, NFYB, YWHAH, EIF2B2, CSRNP2, MSL3, POLR1H, HDAC2, ASCC1, CBFA2T2, RUVBL1, ZBTB18, SRSF2, TUFM, HES6, WTIP, MTERF1, CALR, NFATC2, E2F6, SQSTM1, ZNF175, UBE2K, EIF4G3, PIAS1, MEN1, SUPT4H1, PBX2, ARNT, XBP1, EEF1D, TCF12, HEYL, TSHZ1, IRF1, ANKRD10, MYNN, SNAPC2, ZBTB35, CRTC1, JDP2, POU3F2, BTF3, ATF1, PHF1, MYCBP, SMAD4, EIF5B, FOXO6, MYPOP, KLF15, ATF6, HNRNPD, SRA1, ZFP57, TCF20, GABPA, RPS14, TAF3, STAT1, PURA, EIF3B, RING1, RBBP7, ZNF263, TFCP2, TSC22D1, ILF3, TADA1, ZSCAN21, GLMP, HMG20A, FEM1B, CREB3, STAT2, FHL2, SSBP3, FEM1C, RFXAP, MTIF2, PCID2, UNCX, BTG1, ASXL1, VAV2, STRN3, NFE2L1, EIF3K, EIF4A2, LEF1, NCOA7, MTA1, GFM1, SIRT2, GTF3C2, L3MBTL2, ASB15, RNF2, NPAS1, HTATSF1, TBL1XR1, TFAM, TAF2, EIF2B3, GSPT2, GSPT1, ZBTB48, TEF, SMARCE1, CBX5, C1QBP, NRIP2, NFX1, MED23, COMMD3-BMI1, ELL3, ZBTB17, FOXP2, MTPN, TDRD3, TCFL5, SUPT7L, TFB1M, TCF25, HDAC6, RSF1, EIF1AX, EIF2S2, ID1, GTF2A2, YEATS4, ZNF12, SNAPC4, EEF1A2, TAF1C, PIAS4, MYT1L, KAT5, MED17, APBB1, MAFG, HMGA1, HCFC1, TBPL1, CALCOCO1, EPC1, TCEA1, PSMC3, LBH, EIF5A2, NFKBIL1, MIB2, TAF9B, ABT1, E4F1, BZW2, SIM1, HTATIP2, NACA2, NOCT, ZNF148, MPHOSPH8, NRBF2, PIAS3, DAP, SHPRH, NRARP, TAF9, SECISBP2, SALL2, MED4, NCOA6, ZFP36L1, YEATS2, NFAT5, NOSTRIN, ZFP36L2, HEXIM1, RUVBL2, MLLT1, SKP1, EIF3A, FLI1, MRI1, SMAD1, TRIM16, GTF2H4, SMARCA2, GTF2A1, MEOX2, CTCF, CUX1, YBX3, FUS, POLR3E, MED24, EIF2A, RPSA, DDX20, ZHX1, RFXANK, ZNF444, ID4, ASB6, FBXW7, HDAC10, GTF3C3, NCOA1, SMARCA1, IRF9, TADA3, RRN3, GTF2H1, ANKLE2, EIF3D, SF1, CITED2, JUN, PAIP2B, ZEB2, ZFP91, SERTAD1, CITED1, EIF3F, DCAF6, PEX14, LMO4, TBL1X, SCAND1, NFKB1, TMF1, DDIT3, CAND2, ATF2, FOXJ3, CTNNB1, CREB1, JUND, DEK, TRIM27, PHB2, ANKZF1, MTDH, EIF4G2, NCOA4, GLIS2, RFX2, RB1, SAP130, SS18L1, GTF2H2, ARHGAP35, ANKRD55, FOS, PHC1, EDF1, MED12, SNAPC5, TULP4, ZBTB7A, MAX, CIAO1, GTF3C6, CHURC1, LZTR1, ZNF207, TAF7, RYBP, CREBL2, H2AX, MED20, HSF1, EHMT2, SMARCD3, ETS1, EIF4G1, TEFM, MBD2, PQBP1, ANKIB1, SREBF1, ELOC, TRIP4, YWHAB, HBP1, CAVIN1, AGAP3, BUD31, CIRSR, COPS5, SRF, HDAC1, ZNF143, ATN1, GCN1, GRIP1, PSMG4, C1D, IRF2BP1, SREBF2, ILF2, NAA15, EIF3J, WWC1, ELL, GTF3C1, GCFC2, RNF25, HINFP, TFAP4, ZNF282, POLD3, DNAJB6, ATF4, NKAP, STAT3, TAF5L, MDM2, BAZ2A, NCOA2, PSMC5, RBCK1, NFKBIA, PRDM2, TCERG1, PABPC4, HEXIM2, SMAD3, FOXP1, TLE4, VEZF1, PREB, NCOR1, TCEAL1, HMG20B, MED6, ASH2L, TAF1, SMARCA5, MED16, LSR, STAT5B, SKIL, TAF1A, TCEA2, ZRANB2, MYEF2, BRF2, CNOT2, ZNF367, MED30, BRD8, ZNF483, LCORL, TBP, PBX1, EZH2, PIAS2, LPXN, DIP2A, ZNF180, MLLT10, AFF4, SMARCD2, TAF10, BRWD1, RNF112, GMEB2, KDM5B, WDR77, EIF4EBP1, HOMEZ, PFDN5, ATRX, PRPF6, PFDN1, VPS72, ZNF219, GPN1, PABPC1, SSBP4, USF2, DMAP1, MED15, OTP, POU3F4, MED14, ING1, HSF2, SNW1, ZC3H8, ZNF281, GTF2IRD1, BLZF1, CERS4, SMYD1, NFXL1, STAT6, AHCTF1, ZNF142, NSD1, ZGPAT, BZW1, EEF1B2, RPL7, ZNHIT3, KEAP1, NPAT, CASKIN1, IRF2, ENY2, HEY1, BRF1, EIF4A1, BCL10, RBM39, HMGB1, RELA, KLF6, YBX1, GTF2B, MXD1, GPS2, MRPL9, RNF4, DEAF1, PCGF2, EED, CDKN2AIP, MBD1, ZKSCAN4, CBX4, CLPB, HMGB2, ARID1B, EP300, RFC1, IRF7, MLLT6, ACTN2, PATZ1, CNOT7, DRAP1, HBS1L, HTT, SFMBT1, SOX2, EHMT1, TP53, CERS5, SEPTIN10, TSG101, CKAP5, RBFOX2, JUNB, EIF3E, KDM3A, NMI, MAGED1, CBFB, NFE2L2, PSMD9, MSRB2, CBX1, TDP2, POLR2I, SIN3A, RPS9, ZNF277, LHX2, MTRF1L, URI1, HDAC7, FUBP1, VHL, GATAD2A, ZNF668, EIF5, BAZ1B, EIF2B4, EIF2B5, GTF2F2, UBTF, THRAP3, ANKS3, ELL2, SMAD5, LDB1, POU6F1, FOXB2, CNBP, MTA2, NR2C1, TRIM33, EIF2S1, EIF1AY, CERS2, EAF1, ASB1, YY1, ZNF423, AATF, TAF8, MEF2D, TGFB1I1, BMAL1, TSC22D4, KLF16, REXO4, ZSCAN12, ZNF18, KIDINS220, TFE3, MYC, HOPX, SCMH1, CREM, BASP1, CELF1, GTF2I, CLIP2, SMARCD1, EIF4B, EIF2B1, GFM2, ECSIT, ELK1, PHF5A, ZMYND8, SOX18, EPAS1, ARID4A, ANKRD52, SMARCC1, NFKBIB, CTBP2, AIP, CIRBP, HDAC5, HDAC8, ANKRD46, GTF2E1, TADA2A, GPBP1, ZMIZ2, ARNT2, HIF1A, CLUH, ETV4, GTF2F1, PHTF1, NPM1, CEBPG, NACC1, INVS, MTF2, SMAD2, TOB1, RNF6, TCF4, CREBZF, CXXC1, IKZF2, CREB3L1, IREB2, ATF6B, LDB2, PIR, TAF6L, VAX2, SSBP2, ELOB, CYLD, ETV3, SUPT16H, HCFC2, SUPT6H, EIF4E, ASB8, ID3, ELF2, GTF2H3, HMGN5, ZKSCAN5, FOXJ2, SOX17, ZNF35, EIF4H, EIF4E3, KLF10, ANKRD42, BPTF, CELF3, MYBBP1A, E2F4, TLE1, ZDHHC13, ARID1A
